Gene lists read by software from the paper's tables and supplementary files (Rummagene). Names were converted to human gene symbols, whatever the organism studied; row order is not kept.

Genes (13): CSAG1, DDX53, FATE1, FMR1NB, FTHL17, GAGE1, IL13RA1, LUZP4, MAGEC1, MAGEC2, NXF2, PAGE5, SAGE1
Column: IJBMS-20-967.nxml--CTA_gene_family
Caption: roles in male fertility, as mice deficient of single CTAs commonly demonstrate decreased fertility (**Table 2**)  Cancer/Testis genes roles in reproductionCT80.2TDRD1TDRD6MAELCT93PLAC1AKAP4ROPN1ADAM2DKKL1CT8TEX15SYCE1SPO11HORMAD1CT33CTCFLBRDTTDRD4CT 121THEGTMEFF2NXF2LDHCODF2TAF7L

Genes (12): CAGE1, DDX53, FATE1, FMR1NB, FTHL17, LUZP4, MAGEC1, MAGEC2, NXF2, PAGE5, SAGE1, TFDP3
Column: IJBMS-20-967.nxml--CT_family

Genes (18): ADAM2, AKAP4, BRDT, CTCFL, DKKL1, HORMAD1, LDHC, MAEL, NXF2, PLAC1, ROPN1, SPMAP2, SPO11, SYCE1, TAF7L, TDRD1, TDRD6, TEX15
Column: IJBMS-20-967.nxml--Unnamed_0

Genes (24): ADAM2, AKAP4, BRDT, CALR3, CTCFL, DKKL1, HORMAD1, LDHC, MAEL, MORC1, NXF2, ODF2, PLAC1, RNF17, ROPN1, SPMAP2, SPO11, SYCE1, SYCP1, TAF7L, TDRD1, TDRD6, TEX15, TMEFF2
Column: IJBMS-20-967.nxml--CT_Family

Paper: PMC5651463
